Source: Rummagene, which extracts columns of genes from supplementary tables. Genes are given as human symbols even where the study used another organism, and not in the table's order.

Genes (9): C12orf57 SUPT20H C2 C4A C6 C9 C7 C5 C3
Column: pone.0143597.s002.docx-0-ID_No; pone.0143597.s001.docx-0-ID_No
Caption: Amino acid and nucleotide sequences of the examined proteins are given in S1 and **S2**  Nucleotide sequences of C.sinensis proteins.(DOCX)  Click here for additional data file

Paper: PMC4657965
